Paper: PMC4111733
Gene lists read by software from the paper's tables and supplementary files (Rummagene). Names were converted to human gene symbols, whatever the organism studied; row order is not kept.

Column: rna-10-934.nxml--RBP
Caption: miRNAs can be exerted also via the regulation of RBP expression by specific miRNAs (**Table 2**)  Table 2. Examples of RBP-miRNA reciprocal regulationsHuRCPEB2, CPEB3, CPEB4CPEB4DND1Msi1DicerQKIAUF1RBM3
Genes (6): HNRNPD CPEB4 DICER1 RBM3 DND1 QKI
